Paper: PMC10704725 (part 2 of 3)
Gene lists read by software from the paper's tables and supplementary files (Rummagene). Names were converted to human gene symbols, whatever the organism studied; row order is not kept.

Column: 12931_2023_2617_MOESM1_ESM.xlsx-ST7-Table_S7_differentially_expressed_Genes_by_IL-6_sIL-6Rα_vs_control
Genes (2040): AARS1, ABAT, ABCA13, ABCA3, ABCA4, ABCC5, ABHD12, ABHD15, ABHD2, ABHD5, ABI3BP, ABLIM1, ABTB2, ABTB3, ACACB, ACAD10, ACAD8, ACADSB, ACAT2, ACKR3, ACLY, ACO2, ACOT2, ACOT9, ACSF2, ACSS1, ACTB, ACTBL2, ACTG1, ACTN1, ACTN4, ACTR3, ADAMTS1, ADAMTSL4, ADCK2, ADCY7, ADGRE2, ADGRF5, ADGRG1, ADGRL3, ADH1C, ADH7, ADHFE1, ADI1, ADM2, ADNP, ADORA2B, ADRB1, ADSS1, AFG3L2, AGAP1, AGFG1, AGFG2, AGL, AGPAT4, AGR2, AGT, AGTRAP, AHCTF1, AIF1L, AIMP1, AIMP2, AK1, AKAP1, AKAP7, AKR1A1, AKR1B1, ALAD, ALDH1A1, ALDH1L1, ALDH1L2, ALDH3A1, ALDH3A2, ALDH3B1, ALDH3B2, ALDH6A1, ALDH7A1, ALDOC, ALOX15, ALPL, AMD1, AMFR, AMIGO1, ANAPC7, ANGPT1, ANGPTL4, ANK3, ANKLE2, ANKRD13A, ANKRD36C, ANKRD44, ANKRD6, ANO10, ANO4, ANXA2, ANXA3, ANXA5, ANXA7, ANXA9, AOPEP, AP3D1, AP5M1, APBB3, APLF, APOBEC3B, APOBEC3C, APOD, APOL4, APOL6, AQP3, AQP4, AREG, ARFGAP3, ARFGEF1, ARHGAP19, ARHGAP20, ARHGAP31, ARHGAP35, ARHGAP45, ARHGDIA, ARHGDIB, ARHGEF28, ARHGEF35, ARHGEF37, ARHGEF39, ARHGEF40, ARHGEF5, ARID1B, ARL14, ARL4D, ARMCX2, ARNT2, ARPC1A, ARPC2, ARPC5L, ARRB2, ARRDC2, ARSI, ARV1, ASCL2, ASIC1, ASNS, ASPH, ATAD2, ATF4, ATF7IP2, ATG14, ATG2B, ATL1, ATM, ATP12A, ATP1A1, ATP2A2, ATP2A3, ATP5F1A, ATP5F1B, ATP5PO, ATP6V0D1, ATP6V0E2, ATP6V1A, ATP6V1B1, ATP6V1C2, ATP7B, ATPAF2, ATRN, ATXN10, AUH, AURKB, AUTS2, AXIN2, B3GALT5, B3GLCT, B3GNT6, B4GAT1, BACE1, BAG1, BAIAP2L1, BARX2, BAZ1A, BBOX1, BCAR3, BCAS1, BCAS3, BCAT1, BCKDHB, BCL3, BCO1, BDH1, BEX4, BHLHE40, BIRC3, BLM, BLTP3A, BLVRB, BMAL2, BMERB1, BMF, BMP3, BMP7, BMPR1A, BMS1, BNC1, BNIP3, BNIPL, BOD1, BORA, BPIFA2, BRIX1, BTD, BTN2A2, BUB1B, BUD23, BUD31, BYSL, BZW2, C11orf24, C14orf132, C16orf89, C17orf113, C17orf58, C1QBP, C1R, C1RL, C1S, C1orf116, C1orf210, C1orf216, C1orf226, C1orf50, C2CD2, C2CD4A, C2CD4B, C3orf18, CA11, CA13, CA2, CA3, CA8, CABLES1, CACNA1D, CALCOCO1, CALML3, CALR, CALU, CAMK1D, CAMK2G, CAMTA1, CAP1, CAPN13, CAPN2, CAPN9, CAPRIN2, CAPZB, CARMIL1, CARMIL3, CARS1, CASKIN1, CASP2, CASP4, CAST, CAT, CAVIN1, CAVIN2, CBFA2T2, CBLC, CBR3, CBS, CBX6, CBX7, CCDC102A, CCDC124, CCDC3, CCDC6, CCDC71L, CCDC80, CCDC82, CCDC86, CCDC88A, CCDC91, CCL28, CCNA1, CCNA2, CCND1, CCNF, CCNK, CCT2, CCT3, CCT5, CCT6A, CD302, CD44, CD46, CD55, CD59, CD82, CD99, CDC14B, CDC42BPA, CDC42EP1, CDC42EP2, CDC45, CDC50B, CDCA7L, CDCA8, CDH11, CDH3, CDH6, CDIPT, CDK14, CDK19, CDK2AP1, CDK5, CDKN1C, CDKN2A, CDKN2C, CDKN2D, CDON, CDR2L, CDS2, CDT1, CEACAM1, CEBPG, CEMIP, CEMIP2, CENPC, CENPF, CENPW, CEP95, CERS2, CFAP97, CFI, CFL1, CFTR, CGAS, CHAC1, CHCHD2, CHD2, CHD3, CHD6, CHI3L1, CHKA, CHL1, CHPF, CHPT1, CHRM3, CHST15, CHST4, CHST6, CHST9, CIAO2B, CILK1, CKAP2, CKAP4, CLCA2, CLCA4, CLCF1, CLCN4, CLCN5, CLCNKB, CLDN10, CLEC2D, CLIC4, CLIC5, CLIP1, CLMB, CLN8, CLSTN3, CLTRN, CLUL1, CMIP, CMSS1, CMTM4, CNGA1, CNGA3, CNIH4, CNN2, CNNM2, CNNM3, CNTN1, COA4, COL12A1, COL21A1, COL4A5, COL8A1, COMMD1, COMMD6, COPB1, COPG1, COQ8A, CORO2B, COTL1, CP, CPA4, CPAMD8, CPD, CPEB3, CPLANE1, CPM, CPNE1, CPOX, CPPED1, CPT1A, CPT1C, CPT2, CRACR2A, CREBRF, CRIPT, CRTC3, CRYM, CSF3, CSNK1E, CSRNP3, CSRP2, CSTB, CTBP2, CTDSP2, CTDSPL, CTNNA1, CTNNBIP1, CTPS1, CTSB, CTSF, CUEDC1, CXCL17, CXCL5, CXCL8, CXCR2, CXXC4, CXXC5, CYB561A3, CYB5A, CYB5D2, CYBC1, CYBRD1, CYFIP2, CYP26A1, CYP26B1, CYP2A13, CYP2F1, CYP2U1, CYP2W1, CYP39A1, CYP4B1, CYP4F12, CYP4F3, CYRIA, DAAM2, DAB2IP, DAG1, DAGLA, DAPK1, DAPL1, DCAF11, DCAF6, DCLK1, DCLK2, DCTD, DCUN1D2, DCUN1D5, DDB1, DDX21, DDX31, DEFB1, DEGS1, DEGS2, DELE1, DENND3, DENND5B, DEPDC5, DEPTOR, DGCR2, DGLUCY, DHCR7, DHRS9, DHTKD1, DIAPH1, DIS3L, DISP1, DKK1, DLD, DLG5, DNAJB11, DNAJB2, DNAJC10, DNAJC2, DNAJC25, DNASE1L1, DNASE1L3, DNM1L, DNPH1, DNTTIP2, DOC2B, DOCK4, DOCK8, DOK4, DORIP1, DPH3, DPP4, DPYD, DRAP1, DSG3, DSTYK, DTD1, DTX3L, DTX4, DUOX1, DUOX2, DUOXA1, DUSP23, DUSP3, DUSP4, DUSP7, DYNC1LI1, DYNLT3, EBF4, EBP, ECE1, EDAR, EDN2, EDNRA, EDRF1, EEF1D, EEIG2, EEPD1, EFEMP1, EFNB3, EHBP1L1, EHD4, EHMT2, EIF1, EIF2B4, EIF2S2, EIF3F, EIF3J, EIF3L, EIF4A3, EIF4EBP1, EIF4EBP2, EIF5A, EIF5AL1, EIF5B, ELAC1, ELF2, ELF5, ELFN2, ELK3, ELN, EMG1, EML4, EML5, EMP3, ENO1, ENPP3, ENTPD4, ENTPD5, ENTR1, ENTREP1, EPB41L4A, EPB41L4B, EPCAM, EPHB2, EPHB3, EPHB6, EPN3, EPRS1, EPSTI1, ERBB4, ERCC1, ERI1, ERICH2, ERMAP, ERMP1, ERO1A, ERP44, ERRFI1, ESPL1, ESS2, ETFDH, ETS2, EVA1C, EVC, EXOC3L1, EXPH5, EZH1, EZR, F2R, F3, F8, FAABTP, FADS1, FADS2, FAF1, FAH, FAM107A, FAM110C, FAM111A, FAM120A, FAM171B, FAM20A, FAM3B, FAM3D, FAM53B, FAM89A, FANCE, FARP2, FARSB, FAT4, FAU, FAXDC2, FBLIM1, FBLN1, FBLN2, FBP1, FBXL17, FBXO32, FBXO42, FBXO5, FCHSD2, FDFT1, FDPS, FER1L6, FGF1, FGFBP1, FGFR2, FHIT, FHL2, FIBIN, FILIP1L, FIP1L1, FIRRM, FKBP5, FLNA, FLNB, FLOT1, FLOT2, FMN1, FMNL2, FMO2, FMO3, FMO5, FN3KRP, FNBP1L, FNDC3B, FOLR1, FOS, FOSL1, FOXJ2, FOXN3, FOXO3, FOXQ1, FRAS1, FRAT2, FRK, FRMD8, FSCN1, FUCA1, FXYD5, FYB2, FYRD1, FZD1, FZD8, GABRP, GADD45B, GADD45GIP1, GALE, GALK2, GALM, GALNT10, GALNT12, GALNT14, GALNT2, GALNT3, GALNT4, GALNT5, GALNT6, GAMT, GAPDH, GAPVD1, GARS1, GART, GAS1, GASK1B, GATM, GBGT1, GBP1, GBP2, GCDH, GCLC, GCN1, GCNT1, GDI1, GDPD3, GDPD5, GEMIN8, GFPT1, GGA2, GGT6, GHR, GINS2, GIT2, GJB1, GJB2, GJB3, GJB6, GLCCI1, GLMP, GLRX3, GLS2, GLUL, GMPR, GMPR2, GNA15, GNAI3, GNB1, GNE, GNL3, GNPTAB, GOLGA5, GOT2, GPATCH1, GPATCH4, GPCPD1, GPR137, GPR146, GPR68, GPRASP3, GPRC5A, GPRC5B, GPRIN2, GPSM2, GPX2, GPX8, GRB10, GRHL2, GRHL3, GRPEL1, GSDMC, GSN, GSPT1, GSTM4, GTF3A, GTPBP2, GTPBP4, GUCY1B1, GYS2, H3-3B, H3-5, HACL2, HADH, HADHA, HADHB, HAS3, HAUS4, HAX1, HDAC1, HDGF, HDGFL3, HECW2, HEG1, HELLS, HELZ, HERC1, HERC2, HERC6, HES2, HEXA, HEXB, HGD, HHAT, HIBADH, HIF1A, HIGD2A, HIKESHI, HINFP, HK2, HKDC1, HLA-DPA1, HLA-DRA, HLF, HM13, HMG20A, HMGA2, HMGCR, HMGCS1, HNRNPA3, HNRNPDL, HNRNPF, HOOK1, HP, HPS5, HPSE, HR, HRH1, HRK, HS3ST1, HSD11B2, HSD17B11, HSP90B1, HSPA13, HSPA1A, HSPA1B, HSPA5, HSPB1, HSPD1, HYOU1, IARS1, IBA57, ICAM1, ICAM4, ICMT, ICOSLG, ID1, IDH2, IDH3B, IDI1, IDO1, IER3, IFFO2, IFI16, IFIT1, IFITM1, IFITM10, IFITM2, IFITM3, IFNGR1, IFRD2, IFT74, IGFBP7, IKBKB, IL11RA, IL13RA1, IL15RA, IL17RC, IL17RE, IL19, IL1R1, IL1RAP, IL33, IL33R, IL4R, IL6R, IMPA2, INF2, ING4, ING5, INKA2, INPP1, INPP5J, INPP5K, INSC, INSIG1, INSR, INTS10, INTS3, IQGAP2, IRAG2, IRAK1, IRAK4, IRF7, IRS1, IRS2, ITGA2, ITGA3, ITGA4, ITGA6, ITGA7, ITGB1, ITGB2, ITGB4, ITGB6, ITPK1, ITPRIPL1, IWS1, IYD, JAG1, JAK3, JDP2, JMJD4, JOSD1, JPH1, JPT1, JUNB, KANK1, KANSL1, KARS1, KAT14, KAT2B, KBTBD3, KBTBD7, KCNAB1, KCNE3, KCNIP3, KCNJ5, KCNK15, KCNMA1, KCNN3, KCTD12, KCTD15, KCTD2, KDELR3, KDM1B, KDR, KIAA0040, KIAA0513, KIAA1191, KIAA1549L, KIAA1671, KIF11, KIF21A, KIF21B, KIT, KLF16, KLF7, KLHL25, KLHL3, KLK13, KLK7, KLLN, KMT2E, KREMEN1, KRT14, KRT15, KRT17, KRT18, KRT4, KRT6A, KSR1, KY, KYNU, LAD1, LAMA3, LAMB2, LAMC2, LARGE1, LARP1B, LARS1, LAYN, LBR, LCN2, LDLR, LDLRAP1, LETMD1, LFNG, LGALS7, LGALS7B, LGALS8, LGI3, LGR4, LGR6, LHFPL6, LHX6, LIG1, LIG3, LIMA1, LIPG, LMCD1, LMNTD2, LMO2, LNX1, LONP1, LOXL1, LOXL2, LOXL4, LPAR5, LPCAT2, LRATD1, LRG1, LRIG1, LRIG2, LRP4, LRRC14, LRRC17, LRRC26, LRRC28, LRRC37B, LRRC59, LRRFIP1, LRRN1, LTA4H, LTB4R, LTBP1, LUZP1, LXN, LY6D, LYAR, LYN, LYNX1, LYZ, LZTS3, MAB21L4, MACROD2, MAFB, MAGI1, MAGI3, MAML3, MAN1A1, MAN1C1, MANBA, MANF, MAOB, MAP1B, MAP2, MAP3K12, MAP3K20, MAP3K5, MAP4, MAP4K2, MAP4K4, MAP7D1, MAP7D2, MAP7D3, MAPK11, MAPRE2, MARCHF3, MARCHF8, MARS1, MBNL3, MBOAT1, MCC, MCCC1, MCEE, MCM2, MCM3, MCM4, MCM5, MCTP1, MCU, MCUB, MDFI, MDH1, MDK, ME2, MED23, MED9, MEF2C, MEGF8, MEIS1, MERTK, MET, METTL25, METTL2A, MEX3A, MFAP3L, MFSD11, MFSD2A, MGAM, MGAT2, MGAT3, MICA, MICAL1, MICAL2, MICALL1, MID1IP1, MIDN, MIGA2, MIMS2, MITF, MKNK2, MKRN2OS, MLYCD, MMAB, MMD, MME, MMP25, MNMIP1, MOGAT2, MORF4L2, MPHOSPH6, MPP2, MPP3, MPPE1, MPPED2, MPRIP, MPZL1, MPZL2, MRC2, MRPL17, MRPL24, MRPL3, MRPL34, MRPL35, MRPS14, MRPS15, MRRF, MRTO4, MSH2, MSL2, MSMO1, MSN, MST1, MT2A, MTAP, MTFR1L, MTHFD1L, MTHFD2, MTMR10, MTMR14, MTMR3, MTMR4, MTURN, MUC1, MUC15, MUC16, MUC20, MUC4, MUC5AC, MUC5B, MVB12B, MVD, MX1, MXD4, MXRA5, MYC, MYCL, MYLIP, MYLK4, MYO1B, MYO1D, N4BP3, NAA15, NAA25, NAA38, NAA40, NAAA, NABP1, NACA, NAE1, NAGPA, NAP1L4, NARS1, NBEAL2, NBPF3, NCAPG2, NCOA7, NDC80, NDRG2, NDUFA10, NDUFA8, NDUFAF2, NEDD4L, NEK9, NEMP1, NEO1, NEURL3, NFATC2, NFE2, NFE2L1, NFKBIZ, NFS1, NFYC, NGFR, NIBAN1, NIBAN2, NIFK, NINL, NIPAL2, NIPAL3, NIPAL4, NLN, NME1, NMNAT3, NMU, NNT, NOLC1, NOMO1, NONO, NOP2, NOP56, NOS1AP, NOS2, NOX1, NPIPB12, NPNT, NPTXR, NR3C2, NR4A1, NRARP, NRCAM, NRG1, NRG4, NRIP1, NRM, NRP2, NRTN, NSMAF, NSUN5, NT5C, NUCB2, NUDT16, NUDT16L1, NUDT4, NUPR1, NWD1, NYNRIN, OAS1, OCIAD2, ODC1, ODF2, ODF2L, OGDHL, OGFOD1, OLFML2A, OPHN1, OSBPL7, OSMR, OSR2, OXA1L, OXSM, P2RX4, P2RY6, P4HA1, P4HB, PA2G4, PABIR2, PACSIN3, PADI3, PALLD, PAM, PAMR1, PAN3, PANX1, PAPLN, PAPPA, PAPSS2, PAQR7, PAQR8, PARD6A, PARP9, PBX1, PCBP1, PCCA, PCDH19, PCDH9, PCDHA12, PCDHAC2, PCDHB15, PCDHB8, PCDHGA10, PCDHGB6, PCDHGB7, PCK2, PCP4L1, PCSK9, PDCD11, PDCD4, PDCD5, PDE11A, PDE1A, PDE4DIP, PDE6D, PDE7B, PDE8A, PDIA3, PDIA4, PDIA5, PDIA6, PDK2, PDLIM7, PDP1, PDPK1, PDPR, PDSS2, PDZD2, PDZK1IP1, PEAK1, PEBP1, PECR, PEG10, PEX11A, PEX11G, PFDN2, PFDN6, PFKM, PFN1, PGAP3, PGK1, PGM2, PGM2L1, PGM3, PHACTR2, PHC2, PHGDH, PHLDA1, PHLDB1, PHLPP1, PHTF2, PHYH, PHYHIP, PIF1, PIGN, PIGV, PIGZ, PIK3C2B, PIK3IP1, PIK3R1, PIK3R3, PIMREG, PINK1, PIP, PISD, PITPNC1, PITPNM3, PITRM1, PKIB, PLA2G15, PLA2G4F, PLA2R1, PLAT, PLBD1, PLCB4, PLCD1, PLCD4, PLCE1, PLEK2, PLEKHA7, PLEKHG2, PLEKHG3, PLEKHH1, PLIN2, PLIN3, PLIN4, PLIN5, PLLP, PLOD3, PLP2, PLPP1, PLPP5, PLSCR1, PLXDC2, PNCK, PNN, PNP, PNPLA7, PNPT1, PODXL, POFUT2, POLA1, POLB, POLD2, POLD4, POLE, POLR3A, POLR3D, POU2AF1, POU2AF3, POU2F3, PPARGC1B, PPFIBP2, PPIB, PPIC, PPIL1, PPIP5K1, PPM1G, PPM1H, PPM1L, PPM1N, PPP1R12B, PPP1R16B, PPP1R3E, PPP1R3F, PPP2R1B, PPP2R2B, PPP4R1, PPRC1, PPT2, PRADC1, PRDX4, PRELID1, PRIM2, PRKAB2, PRKACB, PRKCA, PRKCD, PRMT5, PRNP, PROSER2, PRPF40A, PRR15L, PRR5L, PRRG2, PRSS12, PRSS3, PRXL2A, PSAP, PSAPL1, PSAT1, PSCA, PSMD11, PSMD14, PSMD8, PSPH, PSRC1, PTAFR, PTGFR, PTGFRN, PTGR1, PTGR3, PTGS2, PTHLH, PTK7, PTP4A1, PTPA, PTPN11, PTPN12, PTPN2, PTPRZ1, PTTG1, PUM3, PVR, PXMP4, PXN, PYCR1, PYCR2, PYGB, QARS1, QTMAN, R3HDM4, RAB10, RAB11FIP3, RAB11FIP4, RAB15, RAB26, RAB31, RAB32, RAB40C, RAB7A, RABGAP1L, RACGAP1, RAD17, RAD23A, RAD23B, RAG1, RALB, RALGDS, RALGPS1, RAN, RANBP1, RANBP17, RAP1GAP, RAPGEFL1, RAPH1, RARB, RARRES1, RASGRP1, RASSF10, RAVER2, RBBP8NL, RBM12, RBM23, RBM47, RBM6, RCN1, RDH11, RDH13, RELA, RELB, REPS2, RETREG2, RETREG3, REV1, RGS17, RGS9BP, RHBDD2, RHOC, RHOV, RILPL2, RIOX2, RMDN2, RMI2, RNASE1, RNASE6, RNASEL, RNF128, RNF150, RNF152, RNF167, RNF181, RNF187, RNF215, RNF26, RNF41, ROBO1, ROBO2, RPA1, RPF2, RPL11, RPL12, RPL14, RPL18A, RPL19, RPL22L1, RPL32, RPL35, RPL36, RPL9, RPN2, RPS19, RPS4X, RPS6KA5, RPS7, RPS8, RPTN, RRAGD, RRAS, RRBP1, RRP1, RRP12, RSBN1L, RSL1D1, RSRP1, RTN2, RXRA, RXRB, RYR1, S100A10, S100A11, S100A12, S100A16, S100A6, S100A8, S100A9, S100P, SAA1, SAA2, SACK1A, SACK1D, SACK1E, SALL2, SAMTOR, SAP30L, SAPCD2, SARM1, SARS1, SASH1, SBNO2, SCAP, SCARA3, SCARB1, SCD, SCD5, SCEL, SCNN1A, SCNN1B, SCNN1G, SDC2, SDHA, SDK1, SDK2, SEC11C, SEC14L1, SEC14L5, SEC23B, SEC31B, SEC61A1, SEL1L3, SELENBP1, SELENOS, SEMA3C, SEMA4B, SEMA4D, SEMA5A, SEMA6C, SEMA7A, SEPTIN10, SEPTIN8, SEPTIN9, SERBP1, SERINC5, SERPINA1, SERPINA3, SERPINB1, SERPINB10, SERPINB2, SERPINB4, SERPINB6, SERPINB7, SERPINB9, SERPINE2, SERPINF1, SERPING1, SERTAD4, SESN2, SFN, SGK1, SH2B1, SH2D3A, SH2D4A, SH2D5, SH3BGRL2, SH3BGRL3, SH3BP2, SH3PXD2A, SH3RF2, SHB, SHC1, SHISA2, SHISA5, SHMT1, SHMT2, SHOC1, SHROOM4, SIK2, SIN3A, SLAMF7, SLC10A5, SLC13A2, SLC15A2, SLC16A1, SLC16A9, SLC1A3, SLC1A4, SLC1A5, SLC24A1, SLC25A12, SLC25A20, SLC25A23, SLC25A42, SLC26A9, SLC29A3, SLC2A11, SLC2A12, SLC2A6, SLC2A9, SLC30A2, SLC35B3, SLC35C1, SLC35F6, SLC38A1, SLC38A2, SLC39A14, SLC3A2, SLC40A1, SLC44A2, SLC44A4, SLC4A11, SLC50A1, SLC51A, SLC60A1, SLC61A1, SLC6A15, SLC7A1, SLC7A11, SLC7A2, SLC7A5, SLC7A8, SLC9A2, SLC9A4, SLC9A5, SLC9A8, SLC9A9, SLFN11, SLFN5, SLIRP, SLITRK5, SMAD3, SMAD9, SMAGP, SMARCA2, SMARCC1, SMARCD2, SMARCD3, SMC2, SMIM10L2A, SMO, SMPD1, SMPDL3A, SMS, SNAI2, SNN, SNRNP200, SNRNP25, SNRPA, SNRPA1, SNRPD1, SNRPF, SNTB1, SNU13, SNX30, SNX8, SOBP, SOCS2, SOCS3, SORBS2, SORD, SORL1, SORT1, SOWAHC, SOX7, SP100, SP3, SPATA13, SPDEF, SPHK1, SPINDOC, SPNS2, SPOCD1, SPOCK3, SPON2, SPP1, SPRED1, SPRED2, SPRED3, SPRY1, SPSB1, SPSB3, SPTLC2, SPTSSB, SQLE, SQOR, SRA1, SRD5A1, SRGAP1, SRGAP3, SRGN, SRP72, SRPK1, SRPRA, SRPX, SRPX2, SRRM3, SRSF7, SSH1, ST3GAL1, ST3GAL4, ST3GAL5, ST6GAL1, ST6GALNAC2, ST6GALNAC6, STARD7, STAT3, STC2, STEAP3, STING1, STK17A, STK24, STK38, STK40, STMN1, STMN3, STOM, STON2, STRAP, STRIP2, STT3A, STX11, STXBP5, SUCLG1, SUFU, SULF1, SULT1E1, SUOX, SUPT20H, SURF4, SVIL, SVOPL, SYBU, SYNGR1, SYNPO2, SYT2, SYT7, SYTL2, SYTL5, TADA3, TAF7, TAF9B, TAGLN2, TALDO1, TARBP2, TARS1, TBC1D13, TBC1D2, TBC1D2B, TBC1D8, TBCA, TBXAS1, TCF4, TCF7L2, TCIM, TCN1, TCN2, TCP1, TEAD2, TEAD3, TEF, TENT5B, TENT5C, TESK2, TET2, TFCP2, TFCP2L1, TFDP2, TFE3, TFEB, TFG, TFPI2, TG, TGFA, TGFBR2, TGFBR3, TGM1, TGM2, THBD, THNSL1, THSD1, THUMPD1, TIAM1, TIMELESS, TIMP1, TIMP2, TIMP3, TINAGL1, TINCR, TLE2, TLL2, TLR1, TMC5, TMCC2, TMCC3, TMCO4, TMEM101, TMEM109, TMEM117, TMEM127, TMEM14A, TMEM213, TMEM217, TMEM229B, TMEM37, TMEM38A, TMEM39A, TMEM45B, TMEM63C, TMEM71, TMEM80, TMEM86A, TMF1, TMPRSS11D, TMPRSS13, TMPRSS4, TMSB10, TMSB4X, TMT1A, TMUB2, TNC, TNFAIP1, TNFAIP2, TNFRSF10A, TNFRSF10C, TNFRSF11A, TNFRSF12A, TNFRSF1A, TNFSF13B, TNIP3, TNRC6B, TNS1, TNS3, TOM1L2, TOP1, TP53AIP1, TP53I11, TP53I3, TP63, TPBG, TPD52L2, TPI1, TPM3, TPM4, TPRG1L, TPRN, TPST2, TRAK1, TRAK2, TRANK1, TRAPPC10, TRAPPC6A, TRIB3, TRIM17, TRIM52, TRIM66, TROAP, TRPC1, TRPM4, TRPV6, TSC22D1, TSC22D3, TSHZ1, TSHZ2, TSLIG3A, TSPAN12, TSPAN14, TSPAN3, TSPAN33, TSPAN7, TSPYL1, TTC7A, TTK, TUBA1B, TUBA1C, TUBA4A, TUBB, TUBB2A, TUBB4B, TUBB6, TUBE1, TUBG1, TXNDC16, TYMP, TYSND1, UBA6, UBALD2, UBAP1, UBC, UBE4B, UBQLN2, UBR7, UCK2, UGCG, UGDH, UGT1A1, UGT8, ULBP1, ULBP2, ULK1, UNC119, UNC5B, UNC93B1, UNG, UPK1B, UPP1, URB1, USH1G, USP10, USP14, USP18, USP28, USP30, UTP11, UTP6, UXS1, VANGL2, VASN, VASP, VCPIP1, VGLL1, VGLL3, VGLL4, VIPR1, VLDLR, VMA22, VPS13B, VPS35L, VPS37A, VPS39, VPS41, VPS45, VPS72, VSIG10, VSIG10L, VSIG2, VSIR, VSNL1, VSTM2L, VTCN1, VWA8, VWCE, VWF, WARS1, WASHC5, WDCP, WDR11, WDR45B, WDR59, WDR72, WDR74, WFDC3, WFDC5, WLS, WNT10A, WNT3A, WNT4, WNT5B, WSB1, WSB2, WWC1, WWC2, WWOX, XPO6, XPOT, XPR1, XRCC2, YARS1, YBX1, YBX3, YIF1A, YPEL2, YPEL3, YRDC, YWHAG, YWHAH, ZBTB14, ZBTB16, ZBTB37, ZBTB44, ZBTB49, ZBTB7C, ZDHHC23, ZDHHC9, ZFAND3, ZFP36L2, ZKSCAN4, ZNF146, ZNF22, ZNF235, ZNF248, ZNF274, ZNF281, ZNF287, ZNF347, ZNF354A, ZNF354C, ZNF45, ZNF469, ZNF530, ZNF557, ZNF589, ZNF598, ZNF703, ZNF704, ZNF75D, ZNF76, ZNF780A, ZNF780B, ZNF827, ZNF836, ZNF844, ZNF862, ZNRF3, ZPR1, ZSWIM5, ZYX
